Paper: PMC11688066
Source: Rummagene, which extracts columns of genes from supplementary tables. Genes are given as human symbols even where the study used another organism, and not in the table's order.

Column: medi-103-e41134.nxml-Table_1-Gene_symbol
Genes (29): ANKRD34B, C11orf97, CASP14, CATSPERD, CLPSL1, CRYAA, DEFB4A, DPPA2, DYDC1, ELF5, FAM181A, FGF18, GALP, GARIN1B, KASH5, NKX1-2, OTOS, PNPLA5, PRLH, PRSS56, SCGB1D1, TRIM43, UBE2U, UPK1B, VAX1, ZIC1, ZIC4, ZIC5, ZNF280A
